Paper: PMC10014099
Gene lists read by software from the paper's tables and supplementary files (Rummagene). Names were converted to human gene symbols, whatever the organism studied; row order is not kept.

Column: jci-133-159638-s148.xlsx-Band_around_70kDa-Alternate_IDs
Caption: Supplemental table 2
Genes (421): IGF2BP1, RPAP3, RBBP5, STXBP3, DNAJC2, HNRNPU, HSPA9, TRIP4, LARP7, DDX5, MYH10, ILF3, SPATS2, KIF2C, SDAD1, CNNM3, PFKL, NSRP1, DYNC1I2, TARS2, HNRNPLL, VPS45, PRMT5, TMEM214, EIF2B5, CSTF2, DHX9, AP3B1, VPS35, MFAP1, PPIG, SCRIB, LIG3, CPSF6, URI1, FERMT2, EXOSC9, EIF4B, PAF1, EIF3B, GSTCD, ELMO2, AFDN, TCOF1, EHHADH, WDR70, SUGP1, DARS2, EIF2A, POMGNT2, LMNB1, TRAP1, HADHA, EIF3L, NOP58, PTBP1, EIF3D, COG8, NUMB, CSDE1, PRC1, GNL3L, HAUS5, YARS1, CPSF3, GTPBP1, CWC27, SYNCRIP, TFCP2, CKAP2, SSRP1, PAK4, EWSR1, METTL13, SLC1A5, CDC40, IRS4, KARS1, YTHDF1, PC, FIP1L1, RDX, CTTN, SNRNP70, API5, PXK, AP2A2, PRCC, NUP88, GRK2, TXLNG, EXOC5, POLA2, DNAJC10, DNAJC11, SWAP70, SDHA, KIF2A, TOMM70, MOGS, TCP1, PSMD3, SPART, NDUFS1, HP1BP3, PSPC1, NONO, ZNF326, MED17, PTCD3, FMR1, IGF2BP3, ACBD3, KIF3A, NMT1, TRIM25, TAF15, OCLN, WDR26, SLU7, BRD2, METAP2, SEC23B, RPS6KA1, EEFSEC, CLINT1, CRNKL1, AIFM1, PDLIM5, AHCYL2, ADD3, DNAJC1, PACSIN2, HSPD1, PWP1, SNW1, PUS7, WASL, KIFC1, PABPC1, TRIP10, COPB1, CTPS1, FARSB, SEPTIN9, CCDC47, G3BP1, SERBP1, CKAP5, CSTF3, SLC30A1, HSPA5, PRPF8, ABCF1, NOP9, KRT2, EEF2, ASCC2, TARS1, MSN, SETD3, HDAC1, WDR48, NSUN2, DHX15, PLS1, HSP90AA1, JUP, LRRC40, CLPX, HNRNPM, NFXL1, RPN1, RSL1D1, MARK3, MPP7, CCT3, GTF2H1, CALD1, NELFB, GUF1, PDIA4, SLC25A13, STIP1, SRRM1, NUB1, PES1, PDIA3, MRE11, EIF2D, RFX5, DDX21, GNL3, ATAD3B, PDCD4, RANBP3, PARP1, FUS, ADD1, MLLT1, SNX2, PUF60, NOLC1, NCBP1, HDGFL2, TBC1D10A, DDX41, MTA2, EXOC3, CUL3, LUC7L3, AGPS, KHDRBS1, ABCE1, PARP2, THOC1, IGF2BP2, SREK1, PLEK2, SF1, PICALM, SRSF11, TUBA1B, DPYSL5, KRT1, SEC63, ZNF768, SFPQ, DDX52, NAF1, MARK2, HAUS3, PDE12, CDC5L, XRCC6, EXD2, DDX17, AFG2B, PFKP, NF2, COIL, NUCLEOLIN, SRRM2, DDX55, HEATR3, IK, CARS1, GMPS, PABPC4, NUMBL, NEDD1, DDX18, UBTF, SRP68, UBP1, DNAJC21, JPH1, EPB41, RPN2, PRMT3, MYH14, SUPV3L1, PRPF38B, ZNF207, MTDH, TMPO, DNAJC7, SRP72, NELFA, GTF2F1, BRAP, TERF2IP, CDKN2AIP, UTP18, NUP62, HSPA8, CRAT, MCM3, ACIN1, ACSL4, U2AF2, MTIF2, MYH9, VIM, WDR43, CTNNBL1, NUFIP2, DCP1A, TRMT2A, MTMR1, LSG1, EIF2AK2, UTP3, CTNND1, CCT8, ORC3, ACAD11, SEC23A, TCF25, RECQL, NAA15, AFG3L2, MCM7, TXLNA, HSD17B4, ZYX, PKM, YTHDF2, NACC1, PRKCI, SHMT2, MATR3, SLC38A1, PLS3, EIF5B, SNX9, PPP2R1A, CHAF1B, USP39, XRCC5, RBM39, DDX1, YY1, DDX3X, ABCD3, TOP1, RARS1, GATAD2A, HNRNPL, LIMD1, CDC73, PTCD1, HNRNPK, FASN, IMMT, GRK6, NOP56, RIOK1, MCCC2, RAB11FIP1, ACTB, MCCC1, SF3A2, PRPF19, UPF3B, MAGED2, CD2AP, ORC2, SRPRA, CXXC1, CTNNAL1, CCNK, MCM5, GNL1, ABI1, CNOT2, TPR, GTPBP4, RPA1, ZC3H14, PRPF3, CUL4B, EXOC7, DHX40, NECTIN2, DPYSL2, ACACA, ASH2L, GATAD2B, FXR2, CUL5, LRRC47, SNX1, WASF1, EZR, CORO1B, STK39, POLD3, FUBP3, ACSL3, FLNA, TAF6, MARCKS, ARHGEF7, ANAPC5, ABCF2, KLC1, THOC5, RANGAP1, PPIL4, PCCA, ATP1A3, COPG2, ATAD3A, ZC3HAV1, SNX18, PPIL2, CKAP4, NARS1, CCT5, EIF5, KRT10, PTPN11, ZC3H15, TERF2, PIP5K1A, ATP6V1A, EHD4, TRIOBP, RBM14, HNRNPR, FXR1, G3BP2, KRT9, HBS1L, SLC3A2, PPM1G, SLC38A2, HSP90AB1, SHOC2, UFL1
